Paper: PMC5986657
Gene lists read by software from the paper's tables and supplementary files (Rummagene). Names were converted to human gene symbols, whatever the organism studied; row order is not kept.

Column: oncotarget-09-25517.nxml--Unnamed_0
Caption: we analyzed the frequencies of mutations of each gene in the two clusters (Table **3**)  Univariate and multivariate statistical analysis of distribution of genes mutations in population clusters and tumor gradesGene mutationsTotal patientsAPC01More than 1BRAFCTNNB1EGFRFBXW7FGFR2KRASMETNRASPIK3CAPTENSMAD4TP53
Genes (13): SMAD4, EGFR, PTEN, CTNNB1, FBXW7, MET, FGFR2, NRAS, KRAS, BRAF, TP53, PIK3CA, APC
